Paper: PMC9756471
Gene lists read by software from the paper's tables and supplementary files (Rummagene). Names were converted to human gene symbols, whatever the organism studied; row order is not kept.

Column: 12885_2022_10311_MOESM6_ESM.tsv--geneSymbol
Caption: 409 events compared to KRASWT cells including 232 cassette exons (Fig. 4 A). Of 75**6**  Additional file 6: Supplementary Table 2. (TSV 420 kb)
Genes (745): ABCC4, ABLIM3, ACAD10, ACCS, ACER3, ACLY, ACOT9, ACSF2, ACSL3, ACSL4, ADAMTS6, ADARB1, ADPRHL1, AFMID, AGAP3, AGPAT4, AHI1, AIRIM, AKAP11, AKIP1, AKT1, AKT2, ALDH3A1, ALDOA, ALG13, AMBRA1, ANAPC11, ANKRD10, ANKRD13D, ANKS3, ANO1, ANXA11, ANXA2, AOPEP, APBB2, APBB3, APTX, ARAP1, ARAP2, ARFIP1, ARHGAP17, ARHGAP23, ARHGEF11, ARID3B, ARID5A, ARL16, ARMC6, ARMC8, ARSA, ARSJ, ASAH2B, ASIC1, ASXL1, ATL2, ATP11A, ATP2A2, ATP9A, ATP9B, ATXN1, ATXN2, ATXN7L2, B4GALNT1, B4GALT3, BAG6, BBOF1, BBS9, BCAT2, BCL9L, BDKRB2, BEND7, BIN1, BIRC5, BIRC6, BLOC1S6, BMAL1, BMAL2, BMF, BPTF, BTN2A1, BTN3A3, BTRC, C14orf93, C16orf46, C1RL, C1S, C1orf116, C1orf52, C6orf141, C7orf57, C8orf58, CACNB3, CALHM2, CAMLG, CAMTA2, CANT1, CAPN7, CAPRIN2, CARD8, CARF, CARHSP1, CASP8AP2, CCDC122, CCDC159, CCDC88B, CCDC91, CCNE1, CCNT2, CCP110, CD40, CD44, CD46, CD47, CDC42BPA, CDCA3, CDCA7, CDK16, CDK18, CDK20, CDK4, CDPF1, CEACAM1, CELF1, CENPA, CENPV, CEP57L1, CERT1, CETN3, CFAP20DC, CFAP300, CHAF1A, CHD6, CHN1, CLASP1, CLDN15, CLK4, CLSTN1, CLTCL1, CMTM7, CNEP1R1, CNTNAP3, COASY, CORO6, CPS1, CRELD1, CREM, CRTC1, CRYZ, CSF1R, CSMD1, CSPP1, CTBS, CTC1, CTIF, CTNND1, CTTN, CUX1, CYP20A1, CYP39A1, D2HGDH, DAG1, DCAF16, DCAF6, DCAF8, DCAKD, DCLRE1C, DCTD, DDR1, DEDD2, DENND1B, DENND5A, DEPDC4, DGLUCY, DHX34, DICER1, DIP2A, DMAC2, DMKN, DNAAF11, DNAAF3, DNAI4, DNM1, DNMT3B, DOCK9, DPH7, DPY19L3, DQX1, DRAM1, DRAM2, DST, DUOXA1, DUS4L, ECHDC2, ECT2, EEF1D, EFEMP1, EFS, EIF3E, EIF3H, EIF4A2, EIF4G1, EIPR1, ELAPOR1, ELF2, ELMOD3, ENDOV, ENTPD6, EOLA2, EPB41, EPB41L1, EPGN, EPS15L1, ERCC1, ESYT2, ETF1, EVC, EXD2, EXO1, EXO5, EXOC7, EXOG, EXOSC10, FAHD2A, FAM135A, FAM219B, FAM228B, FAM229B, FAM76B, FANCA, FANCI, FARS2, FBRSL1, FBXL4, FBXW11, FDPS, FGD6, FHOD3, FIGN, FIP1L1, FKBP14, FLNB, FLRT2, FMNL1, FXYD3, FYN, GATD1, GBA2, GEMIN4, GFPT2, GGCT, GK, GLS2, GLT8D2, GLYR1, GNE, GOLGA2, GOLM2, GPAT2, GPBP1, GPR137, GPR176, GRB7, GSN, GTF2H3, GTF2I, HDAC11, HEATR6, HELZ, HES2, HLCS, HM13, HNRNPA1, HNRNPA2B1, HNRNPC, HP1BP3, HPCAL1, HPS4, HSF1, IDI1, IFI16, IFI44, IGF2BP2, IL18R1, IL24, IL33R, IL6, IMPDH1, INCENP, ING3, INIP, INPP5J, IP6K2, IQCH, ITGA2B, ITGAE, JKAMP, JMJD8, JRK, JUP, KANK1, KANK2, KAT5, KATNIP, KBTBD8, KCTD15, KCTD20, KDM1B, KIAA0753, KIF21B, KIF27, KLC1, KLHL20, KLHL42, KLHL7, KLHL8, KLK11, KLK7, KLK8, KLK9, KNSTRN, KYAT1, LAMTOR3, LETM2, LIN7B, LOXL1, LOXL2, LRIG2, LRP8, LSM14A, LTA4H, LTBP4, LTN1, LUC7L, LY6E, LYRM1, LYSMD4, LYST, MACF1, MAGI1, MAMLD1, MANBA, MANBAL, MAP3K9, MAP4K4, MAPDA, MAPK8, MAPK9, MARK3, MATR3, MAX, MAZ, MBNL1, MBTD1, MCM9, MDC1, MDM4, MECP2, MECR, MED15, MEIS2, MELK, MET, METTL1, METTL23, METTL26, METTL6, MFF, MGST1, MIDN, MISO1, MKNK1, MLH3, MLPH, MMS19, MOB1B, MOCS1, MOK, MORF4L2, MPDZ, MPPE1, MPRIP, MRPL55, MTA1, MTARC1, MTHFSD, MTIF3, MTMR14, MTMR2, MTRES1, MTRF1L, MYBL1, MYLIP, MYNN, MYO6, NABP2, NAPB, NAV1, NAXD, NBEAL2, NBPF10, NCOA1, NCOA5, NCOA7, NDC1, NEIL1, NEK6, NFIB, NFIC, NFKB1, NFRKB, NGLY1, NIPA1, NIPA2, NLGN2, NLRP1, NOL3, NOL9, NOSTRIN, NPM2, NQO2, NR2C2, NR2C2AP, NR4A1, NSD2, NSRP1, NSUN2, NT5C2, NUDC, NUP62, NUP62CL, NUTF2, OCRL, ODF2L, OGG1, OPTN, OSBP2, OVOL2, P2RX5, P4HA1, PABPC1L, PALB2, PAM, PAOX, PAQR6, PARL, PASK, PATL1, PC, PCGF3, PCM1, PCNT, PDCD10, PDLIM2, PDXDC1, PEA15, PEX1, PEX5, PGAP2, PGF, PGPEP1, PHF14, PHYKPL, PICALM, PIGF, PIK3CB, PINX1, PKM, PLA2G12A, PLAAT4, PLAGL1, PLEKHG2, PLGRKT, PLXNB2, POGK, POLDIP3, POLL, PORCN, PPARG, PPFIA1, PPFIBP1, PPIA, PPIL3, PPM1K, PPP1R12B, PPP1R18, PPP1R37, PPP2R5C, PPP6R3, PPT2, PRDM2, PRIMPOL, PRKD2, PRMT2, PRMT7, PRORP, PRPF18, PRPF3, PRR14, PRR5L, PRSS21, PSPH, PTPN21, PTPRG, PUF60, PXN, QTMAN, R3HDM2, R3HDM4, RAB11FIP3, RABGEF1, RABL2B, RALGAPA1, RANBP3, RBM15, RBM39, RBM41, RBMS3, RBMXL1, RCE1, RCOR3, RELCH, RFFL, RFX1, RGL2, RGS12, RGS3, RNF121, RNF34, RNF38, ROBO3, RPL37A, RPP14, RPS16, RPS6KC1, RPS6KL1, RPS9, RPTOR, RPUSD3, RRBP1, RREB1, RTCA, RTF2, RTN4, RUFY3, RUNX1, RWDD2B, SAXO6, SCAMP5, SCLY, SCMH1, SCNN1A, SDCCAG8, SDF2, SEMA3A, SEMA4F, SEMA6C, SENP7, SEPTIN9, SERHL2, SETD5, SFMBT1, SFXN5, SGCB, SH3TC1, SIL1, SLAMF9, SLC10A3, SLC11A2, SLC12A2, SLC22A15, SLC24A1, SLC25A29, SLC25A36, SLC25A39, SLC25A45, SLC29A1, SLC29A2, SLC2A8, SLC30A5, SLC35G1, SLC38A1, SLC38A6, SLC41A3, SLC66A2, SLC7A8, SLCO2A1, SLCO4A1, SLU7, SMAP1, SMARCA1, SMC6, SMUG1, SNAPC5, SNX16, SPAG1, SPART, SPATA17, SPIN1, SREBF1, SRSF6, SSBP4, ST3GAL3, ST7, STAG2, STARD5, STAT6, STIL, STIMATE, STRN3, STX16, STX2, SUMF1, SUN1, SUOX, SYNE4, SYT12, TACC2, TAF1, TANGO2, TASOR2, TATDN2, TBC1D14, TBC1D19, TBC1D2B, TBC1D32, TBC1D5, TCF7L2, TCIRG1, TCOF1, TCTN3, TEAD1, TEX9, TFDP1, THAP6, THNSL2, THOC5, THTPA, THYN1, TIRAP, TM2D1, TMEM116, TMEM150A, TMEM168, TMEM198, TMEM254, TMEM267, TMEM62, TMTC3, TNFRSF1A, TNFSF10, TNFSF13, TNK2, TNRC6A, TOP3B, TOR2A, TPM1, TPM2, TPRA1, TRABD2A, TRIM14, TRIM65, TRIP12, TRIQK, TRMT2B, TRPS1, TRPT1, TTC8, TTLL1, TTLL5, TUBGCP4, TUG1, TULP4, TUT4, TYMP, TYSND1, UBAP2L, UBP1, UBXN2B, ULK4, UPF3A, UPP1, USP25, USP30, USP36, USP45, USP49, USP8, UTS2, VARS2, VCPKMT, VEGFA, VEZT, VPS39, WARS1, WDHD1, WDR35, WIPI2, WIZ, YAF2, YIPF1, YLPM1, ZBTB14, ZBTB7B, ZCCHC9, ZDHHC20, ZDHHC3, ZDHHC4, ZFAND4, ZFAND6, ZFP62, ZHX1, ZMYND8, ZNF140, ZNF197, ZNF202, ZNF207, ZNF213, ZNF227, ZNF236, ZNF256, ZNF26, ZNF320, ZNF341, ZNF345, ZNF35, ZNF396, ZNF419, ZNF420, ZNF438, ZNF516, ZNF518B, ZNF532, ZNF548, ZNF567, ZNF568, ZNF586, ZNF638, ZNF639, ZNF664, ZNF692, ZNF707, ZNF852, ZNF883, ZSCAN32, ZYG11A, ZZEF1

Column: 12885_2022_10311_MOESM3_ESM.tsv--geneSymbol
Caption: KRAS. To this end, we performed RNA sequencing and differential splicing analysis using rMATS [**3**]  Additional file 3: Supplementary Table 1. (TSV 13 kb)
Genes (9): ANXA2, CENPV, CSPP1, DCAKD, ERCC1, LTA4H, MAZ, MOK, PIGF

Column: 12885_2022_Article_10311.nxml--Gene
Caption: and signaling pathways [39]. As our previous work quantified gene expression using the probe-based L**1**  Table 1 Alleles expressed in transcriptome screenARAFAURKBCASP8CTNNB1EGFRETV1FBXW7KEAP1KRASMAXMETMYCNFE2L2NRASRALARB1RBM10RBM34RBM45RIT1SMAD4SOX2STK11TP53TPK1U2AF1ZBTB24ZNF597EGFPHCREDLUCIFERASEEMPTY
Genes (28): ARAF, AURKB, CASP8, CTNNB1, EGFR, ETV1, FBXW7, KEAP1, KRAS, MAX, MET, MYC, NFE2L2, NRAS, RALA, RB1, RBM10, RBM34, RBM45, RIT1, SMAD4, SOX2, STK11, TP53, TPK1, U2AF1, ZBTB24, ZNF597
